Paper: PMC5358426
Gene lists read by software from the paper's tables and supplementary files (Rummagene). Names were converted to human gene symbols, whatever the organism studied; row order is not kept.

Column: CMJ-130-737.nxml--Gene_symbol
Caption: genes upregulated and 705 downregulated. Part of the differentially expressed genes is shown in **Table 1**  Top ten genes with significant differential expression of GST and its surrounding tissuesDPP10F2RL2FAM19A1DKK4ETV1NRKLY6HPRKCQNPFFR2ANO1ADH1BALDH1A1MT1MSEMA3CCXCL14SFRP2ADH1CEPB41L4BSDC4GPR56
Genes (20): NRK, DPP10, MT1M, NPFFR2, SFRP2, DKK4, CXCL14, SDC4, TAFA1, ALDH1A1, ADH1C, EPB41L4B, F2RL2, SEMA3C, ADGRG1, ETV1, ANO1, ADH1B, PRKCQ, LY6H
